Gene lists read by software from the paper's tables and supplementary files (Rummagene). Names were converted to human gene symbols, whatever the organism studied; row order is not kept.

Genes (62): PARP1, SPHK1, CD46, RGS19, HSP90AB1, TP73, CANX, DRAM1, FOXO1, TMEM74, FKBP1A, HDAC1, SPNS1, RAB24, NRG2, VMP1, ATG16L2, ITGA3, NRG1, ULK3, CLN3, BIRC5, TSC2, WDR45B, HGS, SQSTM1, DDIT3, MLST8, GAPDH, IRGM, PRKCD, ATG9B, IKBKE, RB1CC1, NPC1, PELP1, CASP8, ATG4B, BAX, RPTOR, HSPB8, NKX2-3, RHEB, CAPN10, DAPK2, PEA15, BAK1, CASP3, ATG10, ATIC, CDKN2A, TSC1, CAPN2, MAPK3, ITGA6, RUBCN, DIRAS3, TP63, CAPNS1, HSPA5, FOS, ITGB4
Column: BMRI2021-5564040.nxml--Gene_symbol
Caption: the noncancer tissue samples, 62 differentially expressed ARGs were identified in the HCC samples (**Table 2**)  Characteristics of the differentially expressed autophagy-related genes by using the Wilcoxon rank-sum test (tumor vs. normal)BIRC5PEA15RAB24CLN3HSP90AB1MAPK3CAPN10CDKN2ARHEBRPTORTSC1ATG4BATICITGA6FKBP1ATP73ULK3MLST8CAPNS1PARP1BAXATG10DIRAS3HGSTSC2CANXWDR45BFOSDAPK2NPC1GAPDHPELP1HSPA5HDAC1VMP1RUBCNBAK1CD46CASP3DDIT3CAPN2SQSTM1PRKCDCASP8FOXO1SPNS1RB1CC1ATG16L2NRG1DRAM1IKBKETMEM74ITGB4RGS19NRG2ATG9BSPHK1ITGA3TP63IRGMNKX2-3HSPB8

Paper: PMC7979286
